Paper: PMC6770713
Source: Rummagene, which extracts columns of genes from supplementary tables. Genes are given as human symbols even where the study used another organism, and not in the table's order.

Column: cells-08-00978.nxml--HLA_Locus
Caption: **Table 1**  Allele numbers of MHC genes in human and cynomolgus macaqueHLA-FHLA-GXHLA-AHLA-EHLA-CHLA-BHLA-DRAHLA-DRB1HLA-DRB3HLA-DRB4HLA-DRB5HLA-DQA1HLA-DQB1HLA-DOAHLA-DOBHLA-DMAHLA-DMBHLA-DPA1HLA-DPB1
Genes (19): HLA-A HLA-B HLA-C HLA-DMA HLA-DMB HLA-DOA HLA-DOB HLA-DPA1 HLA-DPB1 HLA-DQA1 HLA-DQB1 HLA-DRA HLA-DRB1 HLA-DRB3 HLA-DRB4 HLA-DRB5 HLA-E HLA-F HLA-G

Column: cells-08-00978-s001.xlsx-Table1-Supplementary_Table_1_Comparison_of_non-MHC_loci_in_the_MHC_genomic_region_between_human_and_cynomolgus_macaque
Caption: Click here for additional data file
Genes (120): ABCF1 ABHD16A AGER AGPAT1 AIF1 APOM ATAT1 ATF6B ATP6V1G2 B3GALT4 BAG6 BRD2 BTNL2 C2 C4A C4B C6orf136 C6orf15 C6orf47 CCHCR1 CDSN CFB CLIC1 COL11A2 CSNK2B CYP21A2 DAXX DDAH2 DDR1 DDX39B DHX16 DXO EGFL8 EHMT2 FKBPL FLOT1 GABBR1 GNL1 GPANK1 GPSM3 GTF2H4 HSD17B8 HSPA1A HSPA1B HSPA1L IER3 KIFC1 LSM2 LST1 LTA LTB LY6G5B LY6G5C LY6G6C LY6G6D LY6G6F MCCD1 MDC1 MOG MPIG6B MRPS18B MSH5 MUC21 MUC22 MUCL3 NCR3 NELFE NEU1 NFKBIL1 NOTCH4 NRM PBX2 PFDN6 POLR1H POU5F1 PPP1R10 PPP1R11 PPP1R18 PPT2 PRR3 PRRC2A PRRT1 PSMB8 PSMB9 PSORS1C1 PSORS1C2 RGL2 RING1 RNF39 RNF5 RPP21 RPS18 RXRB SAPCD1 SFTA2 SKIC2 SLC39A7 SLC44A4 TAP1 TAP2 TAPBP TCF19 TNF TNXB TRIM10 TRIM15 TRIM26 TRIM31 TRIM39 TRIM40 TUBB VARS1 VARS2 VPS52 VWA7 WDR46 WHR1 ZBTB12 ZBTB22 ZFP57

Column: cells-08-00978-s001.xlsx-Table1-Unnamed_5
Caption: Click here for additional data file
Genes (103): ABCF1 ABHD16A AGER AGPAT1 AIF1 APOM ATAT1 ATF6B ATP6V1G2 B3GALT4 BRD2 C2 CCHCR1 CFB CLIC1 COL11A2 CSNK2B DAXX DDAH2 DDR1 DDX39B DHX16 DXO EGFL8 EHMT2 FKBPL FLOT1 GABBR1 GNL1 GPANK1 GPSM3 GTF2H4 HSD17B8 HSPA1L IER3 KIFC1 LSM2 LST1 LTA LTB LY6G5B LY6G5C LY6G6C MCCD1 MDC1 MOG MPIG6B MRPS18B MSH5 MUC21 MUC22 MUCL3 NCR3 NELFE NEU1 NFKBIL1 NOTCH4 NRM PBX2 PFDN6 POLR1H POU5F1 PPP1R10 PPP1R11 PPP1R18 PPT2 PRR3 PRRC2A PRRT1 PSMB8 PSMB9 PSORS1C2 RGL2 RING1 RNF39 RNF5 RPS18 SAPCD1 SFTA2 SKIC2 SLC39A7 SLC44A4 TAP1 TAP2 TAPBP TCF19 TNF TNXB TRIM10 TRIM15 TRIM26 TRIM31 TRIM39 TRIM40 TUBB VARS1 VARS2 VPS52 VWA7 WDR46 WHR1 ZBTB12 ZBTB22
